Paper: PMC3577886 (part 2 of 2)
Gene lists read by software from the paper's tables and supplementary files (Rummagene). Names were converted to human gene symbols, whatever the organism studied; row order is not kept.

Column: pone.0056587.s005.xlsx-24_h_contr_vs_TGF-b_TNF-a-Unnamed_2
Genes (1520): TDO2, EVI2B, RNF122, SEMA7A, IL1A, TAP1, TPD52L1, MTARC1, TSPYL2, ESPL1, PYGL, NCOA7, ABCA3, CNTN1, SORCS2, NUAK1, HERPUD1, STK10, PPFIBP1, KCNMA1, MMP24, ORC6, TM4SF20, TNS2, ARHGEF26, NCAPH, RPL27A, NRP2, CENPF, SLC49A4, SLC35F2, KLHL5, LRCH1, CHRNA9, MYPN, TMEM150A, FOXRED1, ATL1, DNAJC3, ROBO1, LOXL2, FGF12, CHST6, IMMP1L, CPA4, F3, CA8, HMMR, PPARG, H2AZ1, INAVA, CLIC4, BUB1, LMCD1, NPY1R, RFWD3, B2M, TPST2, FPR1, GDF15, MBOAT2, PACS1, HLTF, RAD18, JARID2, KDM7A, ORC1, CD55, PBK, NIBAN1, EDEM1, EXOC6, KCTD11, VDR, BAAT, GAL3ST1, ASF1B, CPEB2, TNS1, LONRF1, CHAC2, ATAD5, LPCAT2, SELENOS, ATP13A2, LTBP4, GPR156, JAG1, CFI, KIF3C, ARRB2, LPAR1, UBE2C, SAMD4A, SYTL5, PPARD, NAT10, CTH, PLEKHA7, SCARA5, SSH1, MMP9, MARK1, NTRK3, SERPINE2, PCDHB6, CERK, IGFL1, UPK1B, TM4SF4, PNP, PIK3IP1, PHC2, LCE3D, H2AC13, SERPINB8, PRKAG2, CEACAM6, DTL, CRTAC1, TRAF1, RASGRP1, TRIO, PLAUR, MCL1, FDPS, TOM1, SFRP4, MAP4K4, SLCO4C1, PORCN, ITPR2, APPL2, UBE2T, RFTN1, RAD54L, E2F8, NRIP3, ANKLE2, MPHOSPH9, SLC2A12, TK1, FOXN3, GSTM1, PACSIN3, UXS1, CAMK1D, ITGA11, TOPBP1, KNSTRN, SKA1, NEK7, SYT13, LMO7, TGFA, ANLN, CDCA3, RNF182, MAPRE2, NCAPG2, POLD3, SLC39A13, KIF21B, GFPT2, BNC2, FANCM, CTTNBP2, LSS, SULT1C2, ABLIM3, SHOX2, IL1R1, SLC25A37, HAS2, PIGF, TPM1, LBP, SGK1, SOX2, CCDC138, EFNA3, KITLG, H4C4, MTNR1A, TNIP1, DDAH2, PDE12, GDPD3, PDHX, SH3PXD2B, TIPARP, PDE7A, LIN9, CDC20, SELENBP1, CDKN1A, PLIN2, FOXM1, PDE1C, CCN2, FOXP1, ZSWIM4, NDC80, SYT11, R3HDML, SMC4, STAT1, PKIA, MRAS, SLC25A33, MITF, SSBP3, PMAIP1, KNL1, PTGR1, PXDN, BIRC3, TLR1, PDLIM7, IFIH1, AVPI1, RAD51C, SPATA17, SVEP1, RAD54B, HMGA2, ITPRIPL2, GABARAPL1, TIMM21, TEX30, C1QTNF1, MID1, GBP2, STARD4, POLE3, MORC4, ANK2, NUP62CL, GATA6, PPP1R15A, PARP12, ACOX2, ASPM, RAD51AP1, SMAD7, PTPRJ, CEACAM1, PDP1, HASPIN, AREG, KDSR, KNTC1, LRP12, PRDM1, GKN2, MED15, ELMOD1, TCEANC, STC1, NID1, PSAT1, SEMA3C, DSE, PMP22, TMEM87B, NHS, KIFC1, SOCS2, RPS6KA6, B4GALT4, CDC42SE1, C1QTNF6, HMGN3, STK38L, CAP2, ADAMTS9, FABP4, GPAM, PRR5L, STX11, CEP78, DNAAF9, CEP20, ZRANB3, NBEAL2, CST1, TNFRSF21, S100A16, KCNH1, RIPK2, MVD, DAPK3, DEPDC1B, ZBTB1, IL6R, RRM1, RHOV, SPOCK1, FAM174B, CLEC4E, CD59, TARS3, CTTNBP2NL, TMEM154, MCM8, NIBAN2, SUSD6, TBL1X, INSL4, BTN2A2, SGO1, SPINK1, MAP3K8, TFAP2C, FAP, TMEFF1, NOX4, BMF, ARHGAP10, TIMM10, BAMBI, ATP13A3, RASA2, MT1G, CHRNA3, CLN8, SLC37A1, NDC1, PTPN21, TC2N, P4HA2, FAM13A, GALM, SLC4A7, PARD6B, STX1A, EXOSC2, PPP1R3B, S100P, FEN1, DHFR, LAMB3, HECW1, GMNN, EFEMP1, MSN, MICAL2, CYP51A1, MALL, HLA-DMB, GRAMD1B, CPS1, SLC41A2, CACNB3, TNS4, CHAF1B, H1-3, ENO3, KIF22, TCF19, MTSS2, CHFR, SLCO4A1, RHBDF2, PHGDH, KCNK5, RNF24, CXCL16, C9orf72, SLC25A10, CYP1B1, POLE2, GPX2, TRIM8, RNF26, ZWINT, MAF, RNASEH2A, DPEP1, IFNGR1, MXD1, ARSJ, RBP1, PXDC1, H2BC3, DNA2, NUAK2, TMEM51, PXMP2, MTBP, CENPE, ISYNA1, KIF4A, FAM89B, PITPNC1, CWF19L1, SLC36A1, FGA, LRP5, CYB5A, SPX, KIFAP3, CXCL1, NUF2, CCL20, NEK2, POLA1, FCRLA, SLC20A1, EDIL3, ADGRL1, GCLC, UBA6, AKR1C3, FGB, IGSF11, S100A4, DIO2, EDNRA, GOLGA7B, C18orf54, ELOVL7, TOP2A, GPR160, CENPU, DDX60L, ITGB3, PINK1, FRMD8, ABTB2, OGFRL1, H4C1, TOR3A, PARP8, AKR1C2, CPLX2, P2RY6, TUBG1, GALNT12, CCND1, HS3ST3B1, PADI2, SLC12A2, SIRPA, KIRREL1, ASB4, TSPAN2, SYNGR3, CLIP2, L2HGDH, ERCC6L, CDH11, OPTN, GEM, PTPRF, SLCO5A1, CDC6, IRF2BPL, ARNT2, RFC3, CAT, BCO1, MMP10, LUZP1, CCDC93, IGSF10, KIF18B, PRKD3, TANC2, WDR45, DOCK2, EPHX1, NFKBIA, ARHGAP18, NFKB2, H2AC16, ANPEP, H3C2, ELF3, GPRC5B, BRCA2, RRS1, SPC24, SNRPD1, LARP6, IL11, MRGPRX3, AFAP1L1, CTDSP2, C6orf58, ST6GAL1, SAMD9, SEMA3E, ATAD2, GLI2, TCEAL1, SKIL, UBE2S, LTBP3, MELK, CSRP2, WWC2, CDC25B, APOH, MARCHF4, FURIN, PTGS2, NCKAP5, JAK1, GPR37, TDP1, NCOA4, SPTSSA, RASGRP3, ABCG2, SAMD9L, VEGFA, PSD3, MYO5C, GCH1, IFNGR2, IL4R, CLTCL1, SCNN1A, VSTM4, IL31RA, TPRA1, ORC3, DCLK2, POPDC3, TOB1, YPEL2, CYP4F12, SYNE2, LIMS1, GAS2L3, KIF23, IL3RA, LHX8, SDCCAG8, GNG4, DCLRE1A, GLRX, LSM3, RFC2, LRP1, MILR1, CNIH3, SLF1, NUP155, HSPA4L, MSC, PRC1, ZNF215, ARHGAP29, HYCC1, INCENP, CLMN, TMC7, CCDC18, EYA4, CIT, SGO2, MYOF, RBMS3, ALOX5AP, FCHO2, LIN7A, BIRC5, RAB3B, PDGFRL, ITGA2, RAI14, RIGI, DAAM1, TIPIN, MT1X, KIRREL3, HLA-A, ESCO2, ACP2, NAV3, SLFN5, HAT1, CCL5, H1-5, AFDN, VCF2, ROS1, CSGALNACT1, WIPI1, MAN2B1, THNSL1, ZNF680, FERRY3, AKR1B10, XDH, NFE2L3, DENND5A, CXCL8, SLC16A6, CLSPN, BIN1, ENTPD7, CA11, SLC9B2, ALX1, CD302, BCL2A1, CYLD, PLEK2, PDGFB, OLFML3, EPHB2, TMEM88, PPP1R3C, AQP3, MYOCD, CP, EXO1, KHK, TNFRSF12A, FANCG, SEMA3A, TREM1, GPR161, COL5A2, HMGB3, DDR2, PALLD, TBC1D10A, DEPDC4, CCNB1, CCBE1, FARSB, MANBA, BARD1, XRCC3, STIL, ZNF641, CA2, ULK1, SLC29A4, FA2H, TRAF3, GALNT10, MED13L, BLM, SDC4, P4HA1, TMEM156, HLA-F, FH, PLEKHO1, FAM43A, TSHZ3, EOGT, DIXDC1, PLEKHA2, H2AC14, RNFT2, MYBL2, CD14, H2AC4, SPHK1, MMP7, SACK1D, DSCC1, RRM2, VCAM1, FHOD3, OCIAD2, KIF15, CCDC80, ANO9, SMC2, FNDC3A, NR1D2, H4C2, RND1, TTPA, ICAM1, MYO1B, CD24, SOX4, NCALD, RIPOR1, CCN1, TUBB4B, PDE3A, NFKB1, CTSS, KIF16B, DBF4, ANKRD30A, KIF14, XRCC2, LIPG, EFR3B, PPIH, LY6E, C3orf52, MAP7D2, GINS1, LTBP2, ITPRIP, GK, NFIA, COL4A2, SUV39H1, PDE8B, PDGFD, SFXN3, GSE1, PLXNA3, EEPD1, FLOT1, TNFRSF9, FGL1, ZYX, PDE5A, PLK4, IRAK2, LGR4, MCM5, CALML4, STXBP5, TNRC6C, POLQ, HMGN2, DGKD, REPS2, VAV3, ALDH3A2, NAV2, TST, PSTPIP2, CDH17, CERCAM, ITGAV, INSIG1, HTR2B, NKX3-1, CCNA2, CREB3L1, SLC45A4, STK32B, MFGE8, CNNM1, POLR2C, JDP2, PLA2G4C, GCNT4, IER3, GPN3, MARCHF3, PLOD2, MAMLD1, BCAS1, MNS1, STOM, LLGL2, TMEM165, ANKEF1, MDGA1, H3C12, USP31, EML4, DHRS11, GINS2, CEP126, LOX, ZNF431, DSN1, ITGB6, HIVEP2, DOCK4, STEAP3, TTLL6, SYTL2, EGLN3, VAV2, QRSL1, RELB, LMNB1, AURKB, DTYMK, MCM4, VSTM1, FOXO1, HAPLN3, NDRG1, MCM10, SERPINA3, DRAM1, TACC2, CDKN3, IFNE, ELMO1, H3C1, RUNX1, CEBPD, OR52H1, LIN28B, SQOR, FBXO43, GLP2R, C4orf46, AGR2, RTN4RL2, PEG10, SMURF1, SLC6A12, RALA, MYEOV, ADORA2B, ZC3H12C, CDCA2, CORO2B, SMURF2, TFPI2, C4BPA, SACK1G, DOLPP1, BAG2, TCIM, RFC4, CCDC86, KLF6, DBF4B, ECT2, ASS1, ST3GAL1, DHRS7, RPGRIP1L, SLC16A2, MAD2L1, PIMREG, HOXD11, SESN3, DOK4, ANTXR2, H4C9, BMPR2, ERMP1, RACGAP1, H3C7, MKI67, CAMK2D, NCAPD2, MCM6, HELLS, PPP1R18, CDC25A, SHMT1, CA9, FYB1, TIMP3, KIF24, TNFAIP3, CACHD1, GEN1, RAB26, CHST11, USF1, HTR1D, CYP27C1, TUFT1, KIF20B, KIF5A, SSX2IP, CDH19, OASL, IL7R, IL32, PDK4, ATP8B4, TRIML2, CHST3, PTPRE, CEP128, SLC13A5, IVNS1ABP, MYBL1, GRB10, BMP4, FANCB, CALB2, PLSCR3, PDCD1LG2, H3C10, C5, COL4A1, FLRT3, CCNE2, RASSF9, EGFR, MPV17L, TMEM106B, GGCT, HHIPL2, TP53INP2, IL33, RBL1, SPDEF, CRLF2, SPSB1, WDR76, DIS3L, PLEKHG1, FERMT2, MMACHC, SELENOM, SUSD2, SH2B3, MCM2, MFSD12, DIAPH3, ISM1, NDST1, ENDOD1, ZNF138, PUS10, P3H2, SLC7A7, FIGNL1, MAP2K6, FAM111B, DUSP10, ELL2, PITPNM1, PNPLA3, NIPAL4, RPP40, MYO1D, CRMP1, PEA15, TRAIP, LIMK2, SASS6, PLK1, TIPE3, FGD4, CXCL11, SLC7A2, SNX10, PLXNA2, TNFAIP6, BCL2L11, GABRB2, C5orf34, VRK1, BPGM, MYLK, TRNP1, OIP5, NCF2, IL1B, CHRNB4, RDM1, PLPP4, H4C13, ASPH, AURKA, H3C11, CDCP1, ANXA4, LPXN, WDR62, PTPRK, ASRGL1, TIMELESS, SMTN, PLCB4, ACSL1, DACT1, FGF5, CEP55, PALM2AKAP2, PLAC8, BSDC1, BHLHE40, HILPDA, SGK2, CDH2, GABBR2, CITED4, SQLE, ITGA5, SCG5, ACO1, IL12A, QPCT, ELF4, SLC38A7, ANP32E, ABCC2, ASB9, NR1H4, VEZT, HTRA1, ELK3, FRMD5, VSIR, FERMT1, SLC40A1, GPNMB, NUSAP1, MMP1, CKAP2, CEP152, GAL, PBX1, TCP11L2, CBLN2, LIMD1, ANKRD44, PRIM2, H3C3, NEBL, NIPAL1, GABBR1, HOXB9, CMTM3, CABLES1, DUSP4, INPP4B, ZHX2, MICAL1, BMAL1, C2CD5, TMEM132A, BDKRB1, SLC39A8, AK5, P4HA3, DZIP3, KIF2C, MCU, COL1A1, SIM2, NPTX1, EFNB1, MT1HL1, FGG, SP100, UBXN8, FAM171A1, LRR1, ZEB2, KLHL21, TSPAN5, ACBD7, LRRN2, STAT4, CHMP4C, MEDAG, ETFB, CENPQ, HROB, GPR87, CDCA7L, LACC1, ARHGAP11A, H4C3, ITGB3BP, KCTD6, DAPK1, TCF4, ESAM, SDS, DENND11, SLC47A1, FILIP1L, OTUD1, IFFO2, H2AC12, CDH6, CIP2A, MRE11, ZNF737, ABR, MCM3, TM4SF18, B4GALT1, PGM2L1, RIN3, BMP6, CCDC34, SLC39A14, HGD, HOXD10, CAVIN2, SCML2, PLEKHH2, PRSS23, EFNA1, SLC46A3, ZGRF1, ATOSB, TACC3, PLS1, CFH, NT5E, CDCA7, WDHD1, GNPTAB, KLF12, TYMS, MSH2, PDGFRA, PPP1R14C, BMERB1, KLF7, CENPA, H1-2, LAMC2, TMEM158, SGPL1, CDCA8, ANGPTL4, CENPK, MRPL39, GRAMD1A, PRIM1, AGMO, TP53I3, JUN, CCL2, MYO9B, EHD1, SUV39H2, CLCN6, CD274, FGD6, MMP2, PLA2R1, SLC7A1, ECE1, BLOC1S2, FAM167A, CNNM4, ETV6, SLC17A3, LSM5, CFLAR, DEFB1, PIK3CD, ABL1, KIAA1549L, CALHM5, KBTBD7, CCNB2, TIMP2, SLC25A11, HLA-C, PRKAB2, CD99L2, SPC25, H2AC17, SLC2A6, NAV1, MFHAS1, TICRR, IGFL3, CES1, ODAPH, RNF19B, AUNIP, IFITM2, KCNG1, FOXRED2, LYAR, NR4A1, WDR17, UCHL5, ABCD3, THSD7A, TGFBR3, TGFBR2, SLC19A3, UNC93B1, MREG, COL27A1, RERG, DLGAP5, DNMBP, HECA, CHEK2, POPDC1, H2AC21, DEPTOR, RHBDL2, NOTCH2, MB21D2, MMS22L, CLDN7, HTRA3, P2RY2, NR2F2, RAD51, XYLT1, CTPS1, EHF, ABCA12, SLC27A2, KDM6B, FOXD1, TGFBR1, DEPDC1, CHML, SLN, EBI3, NTS, TIAM2, KIF11, ACSL4, MLXIP, CDH1, TBXAS1, PMEPA1, ZNF485, FBXO32, CDC7, NECAB1, CLDN4, INHBA, CAPRIN2, CDK5RAP2, HAVCR2, ETS1, G0S2, ACSS2, ATP6V0D2, SSRP1, LBH, GPR176, HSPA12A, ACTBL2, PNRC1, OTUB2, TTK, PGM3, HUNK, E2F1, COL5A1, MT2A, ROPN1L, GALNT18, GBE1, TNFAIP8, GINS4, TBC1D31, XIAP, KLHL24, SCFD2, MRTO4, C12orf56, TCF7, NFKBIE, PDE7B, PTTG1, NPTXR, SHLD1, NRG1, B3GNT5, TFF1, UCP2, PIEZO1, MYRF, NUP35, OSMR, KIF18A, ATP9A, TENT5A, CCNF, MFSD2A, BMP7, ZNF714, ADGRG2, CYTH1, H2BC13, OLFM2, DRAXIN, PNMA1, EME1, DDIT4L, CUTC, NAA38, MTFR2, CYP4F3, ITPR3, CENPL, LUM, ST8SIA4, YPEL3, GREM1, POP5, FOXA1, ARID5A, STAT5A, ARHGAP19, PLAT, POR, CTSV, C1orf21, TGFB1I1, GTSE1, RMI1, CSRP1, ADAMTS12, PRKAR2B, PPP1R13L, TM4SF19, ITSN2, HHIP, NPR3, CEP15, BRIP1, TINCR, CSGALNACT2, DUSP16, POLR3G, LRRC8C, NCAPD3, ANAPC1, FMNL3, PANX1, SERPINI1, RASGEF1A, TROAP, ANXA13, ENPP1, KANSL3, STAT2, MEIS1, TPST1, GSTO1, MAP1LC3A, BMP2, FIGN, H2BC9, FAM177A1, SERPINB1, LCE3E, CENPH, VGLL3, GNA12, PLCH1, CFHR1, KANK4, APOBEC3B, RBP4, THAP10, ALPK2, KCTD14, PKIB, RFC5, TAPBP, ADAM19, FRMD6, AR, PSIP1, RPL39L, FBXO5, CCDC198, HBEGF, HJURP, ASAP2, BIRC2, APBB2, PTHLH, TES, SNRNP25, HMGB2, CHAF1A, CHD9, DUT, RAB38, TFAP2A, SH3KBP1, AMPD3, LHFPL2, PPFIBP2, C3AR1, NKAIN4, ABCA1, RASSF6, SRPX2, LCE2D, POLE, ALDH4A1, DNAJB2, ID2, MACO1, HLA-B, NRG4, RHOU, ARSI, PODXL, STRA6, CENPI, FAM114A1, PIK3AP1, DCBLD1, DNER, SOD2, CKB, APOD, BRCA1, RDH10, CDCA5, FLRT2, TPX2, E2F7, AP1S3, TP53INP1, SHCBP1, CALCOCO1, ALDH3A1, KPNA7, LRRC15, ARHGAP11B, RTN4IP1, HAUS6, MARCHF2, CPAP, IL6, POLA2, AGO4, RIBC2, NCR3LG1, PDE3B, NOTCH3, RHOBTB3, SLC22A4, F2R, MOB3B, DDIAS, NFYB, ZNF724, DPYSL3, MIS18BP1, BMP1, CCND3, HYLS1, SLC22A3, VCAN, P2RY1, TBC1D7, FNIP2, MYB, COQ3, KLF11, NUP107, GEMIN4, GSTCD, PPIF, NGEF, MEX3B, HSPA14, SYNC, TRIM9, TMEM116, PIR, NEIL3, SLC6A17, RAP1GAP, CEP170, CTNNAL1, PARPBP, MND1, TMEM45A, PID1, IRF1, DSC2, BEAN1, ABHD3, KCNS3, TP63, SERPINE1, TMEM52B, TMOD2, MTSS1, PRTFDC1, TTF2, LIMK1, FSTL3, BMAL2, FANCD2, RASGRF2, TSEN2, UACA, DIRAS3, COL12A1, IMPA2, GFRA2, CDC42EP2, ABCG1, GYG2, TMEM171, DBP, HSDL2, JUNB, PER2, LIPH, TNFRSF19, OLR1, SLC6A15, GABRE, ACACB, ADGRG1, FHL1, RHCG, CYP4F11, CDH4, H2BC14, MAP3K4, CD82, LHFPL6

Column: pone.0056587.s006.xlsx-2_h-Gene_Symbol
Caption: 17 genes at 2h, and 129 genes at 24 h, which are shown in **File S3**  Integrated analysis with the published data sets of microarray, which were performed in A549 cells stimulated with TGF-β. Considering induction >2.0-fold as significant, we extracted potential TGF-β target genes commonly induced in three independent studies, i.e. 17 genes at 2 h, and 129 genes at 24 h.(XLSX)  Click here for additional data file
Genes (17): IL11, JMJD1C, RND1, HEY1, BAMBI, JUNB, BCOR, SKIL, LFNG, KCTD11, SERPINE1, CLDN4, ARL4D, ARRDC2, SMAD7, ANGPTL4, GADD45B

Column: pone.0056587.s006.xlsx-24_h-Gene_Symbol
Genes (128): PRDM1, VEGFA, TGFBR1, NDST1, TRIO, ELK3, FURIN, TSPAN2, EPHB2, GPR87, SDC4, IGFBP7, DCBLD1, MYOCD, LCE3D, DACT1, MARCHF4, CHRNA9, LOX, IL11, TNS1, JARID2, CDH2, PODXL, CHST11, FRMD6, THBS1, COL1A1, COXFA4L3, LRRC8C, PMEPA1, SMAD7, LTBP2, UACA, SULF2, PLAU, FAM89B, MMP2, CCDC80, P4HA3, FOXP1, HOXD10, DSC2, PGM2L1, CTPS1, DOCK2, SERPINE2, ALOX5AP, SPHK1, LAMC2, PPP1R3C, ITGA5, ULK1, TANC2, C3orf52, NGEF, NT5E, PLEK2, COL5A1, EFNA1, APBB2, LTBP3, PACS1, TAGLN, NAV2, KCNMA1, FSTL3, SKIL, CCN1, JUNB, MICAL2, ARHGAP31, MLXIP, SPOCK1, CLN8, SLC2A12, BMPR2, PTPRK, CHRNA3, PDLIM7, IL1A, PHLDB1, DOCK4, HSD17B6, RASGRP1, BMP1, CMTM3, SYT13, CHST3, FGF2, KCNN4, ITGB6, ADGRG1, ITGA11, INPP4B, SLCO5A1, COL4A1, ARHGEF18, TUFT1, KANK4, TNFAIP6, TNFRSF12A, CRLF1, HBEGF, FRMD5, PLAUR, NAV1, PIK3AP1, SERPINE1, TPM1, ESAM, R3HDML, ABLIM3, ADAM19, ANGPTL4, LBH, COL4A2, SLN, TSPAN5, NBEAL2, GRB10, TP53I3, CCN2, VGLL3, SMTN, TIMP2, KIAA1549L, GNG4

Column: pone.0056587.s004.xlsx-2h_up_and_down_FC_1_5-Unnamed_4
Caption: The transcripts induced >1.5-fold or repressed <0.67-fold, including those not annotated, were listed in **File S1**  The transcripts at 2 h induced >1.5-fold or repressed <0.67-fold, including those not annotated. (XLSX)  Click here for additional data file
Genes (480): BCL6, PTGS2, PRDM1, KCTD6, C3orf52, HOXD11, TNFAIP8, KLHL26, SLC2A6, PIM1, OLR1, CDC42EP3, SOD2, LRP12, GATA6, ZFP36L1, NCK1, VEGFA, ZBTB39, CXCL3, CDKN1B, RELT, GADD45B, IER2, OR10G4, TFAP2C, CXXC5, SLCO5A1, MAP3K8, BIRC3, H3C6, EBI3, ETS1, CSF2, TIFA, CNKSR3, FOSB, TUFT1, ZNF571, PTHLH, FSTL3, CEBPD, TSC22D3, IL32, NR4A1, TMEM88, SLC52A3, CXCR4, CCL5, BMP4, PPP1R15B, ITGA5, C1D, TSHZ3, FIGN, IRF1, IGSF9B, ADM, AHR, TANK, USP2, LAMB3, ABCG1, DPF1, ID2, CITED2, DOT1L, CCDC112, SERPINB8, TRIM59, ZNF616, PGM2L1, TNFRSF9, BTG2, EEIG1, P2RY2, ID3, HRH1, ARID5B, SEMA7A, ARHGEF2, CLCF1, ASS1, LFNG, CASZ1, KLF5, ARL14, TFF1, TNFAIP3, RGS3, TMC7, DUSP4, HINT3, PLLP, H1-3, DDIT4, PRKCD, BTG3, TRIP10, RIBC2, RHCG, CCDC198, ANGPTL4, MRGPRX3, CXCL1, NFKB2, ZNF678, AADAC, SERTAD3, HNF1B, TRAF1, ZFX, RARA, ZNF138, STYK1, VDR, CD40, ZBTB10, BCL11B, IER3, OSR1, CHST3, LRRFIP1, MIDN, DNAJB4, GCH1, RHOF, PHLDA1, ZFP36, TNFAIP6, TNFRSF10B, BAMBI, RASSF9, DNAJC27, FRMD6, ZNF284, ZNF724, ANKRD11, GABRE, ITPKC, CGAS, TENT5A, DEPDC4, BBC3, KLF6, BCL2L11, STARD13, IL23A, IFNGR2, B3GNT5, HEY1, EREG, STX11, CCNL1, SMAD6, CDC42EP4, NFKBIE, SNAI1, DKK1, LHX8, CSF1, KBTBD7, RARRES1, HBEGF, HOXB6, CCN2, ST3GAL1, FURIN, NXPH4, PDP1, PIGF, DDIT3, PPTC7, GBP2, KLF4, IFIH1, JUN, IL1A, RAB9A, PDIK1L, ZNF641, CXCL5, PLPP3, ITPRIPL2, SLC25A30, SGK1, GABARAPL1, GCNT4, SMAD7, ZNF101, OSR2, BIRC2, SH2B3, RASL11B, PPP1R3C, TSPAN12, RASSF5, HEY2, THSD1, TMCC1, CHST15, KCTD11, HILPDA, CXCL10, TRIM31, SERPINE1, MXD1, JMJD1C, RASA2, RHOU, SDC4, BPGM, MEX3B, POLG2, GFPT2, GRAMD2B, BCOR, RNF138, DENND4A, SERPINB9, DAB2IP, MREG, DUSP16, BMF, PDGFB, NOCT, ARRDC3, DENND5A, SMURF2, PRRG4, SIK1, IFNGR1, CCNF, NOG, YPEL2, IL1B, EPHA2, LURAP1L, DUSP1, SLC2A14, CD83, JUNB, IL11, LACC1, TNFAIP2, CXCL8, WDCP, ZFP14, BDKRB1, PDE4B, ITGB8, ARRDC2, OTULINL, SPRY2, PAX6, SERPINA3, MARCHF3, ABTB2, NOL4L, FZD5, ARL5B, DUSP10, ZNF675, NUAK2, MYEOV, HES1, GRB7, BDKRB2, SPRY1, ZNF367, BHLHE40, ATF3, XBP1, TBC1D10A, SELENOM, LIN28B, ADGRF5, TFAP2A, ZNF860, OTX1, TAP1, STC2, CXCR5, ZNF281, ICAM1, DCP1B, TNIP1, LRRC8C, THEMIS2, ANKMY2, LRIG3, ZNF699, EHD1, ZC3H12C, PLK2, PVR, HOXA1, DRAM1, CYLD, NRARP, HDIP1, WDR91, SH2D3A, ZNF431, SPRY4, IGFL1, RFFL, STAT5A, PPP1R18, RIPK2, NKX3-1, ID1, NCOA7, ALX1, BAZ1A, C1QTNF1, FAM217B, TFAP4, NUAK1, FGF18, BDNF, LBH, TCIM, SLC40A1, HELB, RAPH1, ZNF57, MAFF, ZNF680, DACT2, NR4A2, HHEX, F3, CCL2, HIVEP2, ELF4, KLHL21, SIX5, ZNF566, CDC42EP2, MAMLD1, PON1, PPP4R4, ZNF821, TMEM52B, CCL20, SELE, TIGD1, ZFP36L2, ELL2, GEM, PMAIP1, KDM6B, PNRC1, WTAP, FOSL2, AMPD3, ETS2, NFKBIZ, CLIP2, PTX3, CA8, PPP1R3B, SOX2, ITPRIP, SERTAD1, CSGALNACT2, HJURP, SLITRK6, TOB1, SLF1, KLF7, SLC2A3, ELOVL7, MSC, RELB, RYBP, CXCL2, SUCNR1, MAP2K3, SLC25A37, IRAK2, TET1, ICAM4, HOXD10, ZNF114, SKIL, LOX, C6orf141, RND1, NOTCH1, RGS2, ELK3, BCL2A1, JADE1, TRIM8, DUSP5, OLFM2, PLEKHG3, SOCS1, NCR3LG1, ARL4D, INHBA, SACK1G, PPP1R15A, BCL3, ICOSLG, SPHK1, ZNF607, TLE3, CAMK1G, SIX1, FBXO48, CCN1, LONRF3, CEBPB, GPR157, PDK4, PLAT, FAM43A, GPR84, PRICKLE2, NINJ1, NIPAL4, PGBD2, RASGRP1, DLX2, PLAUR, RRAD, IRS1, MAP3K2, SKI, CDKN1A, ZNF592, PEX12, G0S2, FRMD4B, NFKBIA, SPSB1, AREG, SLC30A1, HIVEP1, ZFP30, NAB2, PDP2, CSRNP1, USP43, SERTAD4, SLC12A7, FGF5, EGR3, SAMD4A, IRF2BPL, DENND3, EFNA1, RESF1, BLOC1S2, HCAR3, RNF19B, REL, TNF, PTCH1, NABP1, PTGER4, CD69, NFKB1, ZC3H12A, ZNF420, VASN, SOX9, NFKBID, TAS2R20, HTR2B, VCAM1, RHOB, ARID4B, IL6, CLDN4, KDM7A, FLRT3

Column: pone.0056587.s004.xlsx-2h_control_vs_TGF-beta-Unnamed_2
Genes (142): DACT2, ARRDC3, CSRNP1, VEGFA, ZC3H12A, NRARP, JMJD1C, HOXD10, CDKN1B, IL11, ABTB2, PLK2, HEY1, HES1, DUSP5, FURIN, RYBP, SACK1G, TSPAN12, KDM7A, GADD45B, NIPAL4, SGK1, DUSP10, SERPINE1, ZFP36, FOSB, HNF1B, PDE4B, RNF19B, KDM6B, ARID5B, BIRC3, BMF, SMAD6, PRRG4, CHST3, CXCL1, TENT5A, CCN1, LURAP1L, ARRDC2, IRF2BPL, BHLHE40, RHOU, RRAD, ITPRIPL2, OTULINL, HBEGF, KLHL26, RAPH1, NOG, LRRFIP1, EPHA2, SKIL, MAP3K2, HEY2, TMEM88, PHLDA1, SNAI1, SPRY1, ZBTB39, TUFT1, CITED2, ARL4D, EREG, PON1, SMAD7, ZFP36L2, NXPH4, PIM1, FLRT3, ATF3, VASN, DLX2, CCN2, PDK4, SPSB1, CXCL8, BAMBI, FRMD4B, USP2, VDR, KLF5, ANKRD11, TMC7, SOX2, LONRF3, FRMD6, TSHZ3, BLOC1S2, DPF1, THEMIS2, CXXC5, BCOR, SLC30A1, RGS2, SERTAD4, KLF6, NFKBIZ, JUN, NOTCH1, AREG, BCL2L11, NR4A2, SERTAD1, NUAK1, IRAK2, ELF4, ETS2, CXCL2, EFNA1, PDGFB, HOXD11, LFNG, NOL4L, JUNB, BMP4, PTGS2, CLDN4, KLF4, ANGPTL4, GPR157, ALX1, ID1, P2RY2, LHX8, FZD5, SEMA7A, CDKN1A, FAM43A, RND1, NABP1, OLFM2, EEIG1, CEBPD, RARA, MEX3B, SKI, IER2, ZNF592, KCTD11

Column: pone.0056587.s004.xlsx-2h_control_vs_TNF-alpha-Unnamed_2
Genes (255): VCAM1, B3GNT5, PRICKLE2, VDR, PDP2, RASA2, ASS1, FGF5, OSR2, PLK2, TRAF1, BPGM, CYLD, RNF19B, RHCG, ARL14, NR4A1, NFKB1, TRIM31, SLC25A37, AHR, SLC2A3, FSTL3, IL23A, YPEL2, PGBD2, ABTB2, ZNF724, FAM43A, MAP2K3, EREG, G0S2, PPP4R4, ZFP36, ZFX, NFKBIA, TNFAIP8, PTX3, LRP12, NFKBIE, TANK, SIX5, CEBPD, ZNF138, HBEGF, ZNF675, ETS1, NR4A2, XBP1, SLC40A1, IFIH1, IRF1, PPP1R3C, IER3, DUSP10, SLC12A7, MSC, ICAM1, BCL2A1, SNAI1, RGS2, PLPP3, MREG, EFNA1, CXCL5, BCL6, CCL2, HINT3, EHD1, SERPINB9, CXCL8, JADE1, SERPINA3, RELB, NCR3LG1, ID3, SPRY4, LBH, CXCR4, PNRC1, SPRY2, AMPD3, KCTD6, CSF1, HES1, ZNF616, RFFL, F3, PDK4, ITPKC, TMCC1, ARL4D, CGAS, PDE4B, ICOSLG, ID1, TSC22D3, SOX9, MARCHF3, STYK1, HTR2B, ICAM4, GCNT4, CXCL3, STX11, HOXA1, HIVEP2, TAP1, CLIP2, GFPT2, EBI3, RARRES1, DEPDC4, JUN, DUSP4, STAT5A, CXCL1, RRAD, DUSP16, SLITRK6, RESF1, SELE, LACC1, DKK1, RASGRP1, GBP2, USP43, PMAIP1, HCAR3, NCOA7, NUAK2, NFKBIZ, CNKSR3, TFAP2C, FIGN, CSF2, TNFAIP2, NOCT, TNFAIP6, IFNGR2, HILPDA, PTCH1, SOD2, NFKBID, THSD1, SLC2A6, TOB1, CCDC198, PPP1R15B, PPP1R15A, TMEM88, BDKRB1, CD83, C1QTNF1, ZNF641, HHEX, ID2, BAMBI, NINJ1, RASSF5, RND1, IL1B, OSR1, FGF18, ZNF281, CD40, SMURF2, IGFL1, FBXO48, WTAP, HELB, SDC4, NKX3-1, HIVEP1, ZC3H12C, TIFA, CCN1, ALX1, CDC42EP3, REL, GABRE, IFNGR1, TBC1D10A, NCK1, MAP3K8, ADM, CCL5, TNFAIP3, PLAT, INHBA, MIDN, TCIM, IRAK2, KDM7A, IL32, GCH1, SERPINB8, RAPH1, IL1A, ZBTB10, PPP1R3B, NFKB2, SLC2A14, SOCS1, OLR1, BCL3, ARL5B, TMEM52B, STARD13, ZC3H12A, GATA6, TNIP1, SIK1, BIRC3, BCL2L11, IL6, CCL20, KDM6B, BDKRB2, GEM, SPSB1, SAMD4A, ZNF607, CCNL1, RIPK2, ADGRF5, PIM1, DRAM1, GRAMD2B, ITGB8, PPP1R18, FAM217B, ELOVL7, PTGER4, ZNF114, TNF, DENND4A, LAMB3, ZNF101, SERTAD3, JUNB, IRS1, CXCL10, BTG2, ARHGEF2, BIRC2, CXCL2, TNFRSF10B, SLC52A3, RAB9A, ZFP30, PTGS2, TNFRSF9, KLF6, C6orf141

Column: pone.0056587.s004.xlsx-2h_control_vs_TGF-b_TNF-a-Unnamed_2
Genes (370): IL6, EBI3, TENT5A, HOXD11, PRDM1, WDR91, MYEOV, HBEGF, CCL20, NUAK1, KLF5, PRICKLE2, C3orf52, GATA6, BMP4, DNAJC27, CSRNP1, TNFAIP6, REL, DLX2, ZNF138, MXD1, HOXB6, DDIT3, ARRDC2, TNFRSF9, MAP2K3, DKK1, SOX2, CYLD, HDIP1, ADM, BBC3, SERPINE1, ZNF641, IGSF9B, SERPINB8, RASL11B, TNF, LHX8, PGM2L1, RELT, AADAC, PGBD2, SLC2A6, OTX1, KDM6B, HRH1, ALX1, ZFX, BCL2A1, FGF5, SLC40A1, CSGALNACT2, IL1A, SKIL, NABP1, SLCO5A1, RESF1, TAS2R20, BMF, MRGPRX3, KLHL21, ITPRIP, CD69, NCR3LG1, SEMA7A, DENND3, LFNG, F3, TNFAIP3, TOB1, TET1, PLAT, GADD45B, VEGFA, NAB2, ITGA5, SPHK1, RHOU, HEY1, KCTD6, SGK1, ZNF566, CCL5, ABCG1, PRKCD, ZNF860, SERTAD3, NKX3-1, DUSP4, FSTL3, ID2, FRMD6, ZNF571, ZNF607, ARHGEF2, NIPAL4, OLR1, PTGS2, CLCF1, SMAD7, HOXD10, ARID4B, CEBPB, ZFP14, IFIH1, XBP1, ZNF724, PIGF, ITPKC, GABRE, IL23A, LURAP1L, CXCL2, PNRC1, TRIP10, FOSL2, DCP1B, PPP1R18, TRAF1, HELB, ZFP36L1, PVR, C1D, CGAS, IL11, GCH1, CITED2, ST3GAL1, SIX5, RHOF, TRIM8, NFKBIE, DUSP5, JUN, IFNGR2, CXCR5, ANKMY2, ZFP36L2, VDR, HHEX, SLC25A30, RNF138, ARL4D, ZC3H12C, PLEKHG3, NR4A2, TFAP4, HIVEP1, RASSF9, WDCP, ZFP30, RELB, DUSP10, TMEM88, BCL2L11, NFKBIA, GCNT4, RASGRP1, ABTB2, TFAP2A, LIN28B, DNAJB4, ZNF284, BDKRB2, CXCL8, TFAP2C, DPF1, BLOC1S2, PRRG4, PIM1, BTG3, JUNB, KLF7, TRIM59, BCL3, MSC, NFKBID, PHLDA1, ZC3H12A, ITPRIPL2, PDP2, TNFAIP8, CDC42EP4, HOXA1, POLG2, SH2D3A, TANK, IRAK2, PDP1, RGS3, CLDN4, ZNF678, BDKRB1, BAMBI, RRAD, P2RY2, SDC4, SPSB1, USP43, BAZ1A, RIPK2, ASS1, RHOB, BCOR, IL32, CAMK1G, EHD1, DUSP1, LOX, BDNF, SOX9, H1-3, STC2, EEIG1, TIFA, KBTBD7, DAB2IP, PLLP, DEPDC4, RIBC2, SUCNR1, FAM43A, KLF6, SLC25A37, NINJ1, PLAUR, DENND5A, TMCC1, PPTC7, GABARAPL1, GFPT2, TNFRSF10B, TIGD1, TFF1, CSF1, ZFP36, SLC2A14, TNFAIP2, RND1, EFNA1, RASSF5, HIVEP2, SLC2A3, INHBA, TUFT1, CXXC5, ZNF420, CXCL1, KDM7A, MAMLD1, H3C6, HEY2, ELK3, ETS2, ZNF821, NRARP, YPEL2, IER2, TCIM, SLC12A7, KCTD11, LRIG3, DOT1L, PEX12, CCDC112, SPRY2, FAM217B, LRRC8C, PTHLH, PDGFB, RYBP, LAMB3, CD83, FGF18, BHLHE40, SOD2, STX11, NOCT, BIRC3, TNIP1, GRB7, PAX6, TBC1D10A, OR10G4, ZNF675, RGS2, C1QTNF1, LRP12, PPP1R3C, CA8, MAP3K8, SOCS1, IER3, ICAM1, EPHA2, PDIK1L, TLE3, CCNF, PPP1R15A, OSR1, BTG2, FOSB, GBP2, SACK1G, SLF1, PDK4, ELL2, THSD1, PPP1R15B, SELE, HILPDA, PTX3, RAPH1, HJURP, BIRC2, AMPD3, EGR3, SPRY4, MAFF, JMJD1C, RASA2, TSC22D3, NUAK2, SMURF2, SH2B3, NR4A1, CCN1, STAT5A, IRF2BPL, ZNF114, ZNF57, DDIT4, RARRES1, ZNF281, SIX1, G0S2, ARL5B, SAMD4A, ZNF431, SERPINA3, GPR84, CCL2, ZNF367, FIGN, CSF2, NFKB1, PMAIP1, IRF1, ANGPTL4, SELENOM, CDC42EP2, NFKB2, ARID5B, ZNF680, BCL11B, ATF3, GEM, B3GNT5, CHST15, DRAM1, CASZ1, OLFM2, MARCHF3, CDKN1A, ZNF699, RNF19B, RARA, ETS1
